Paper: PMC12660278
Gene lists read by software from the paper's tables and supplementary files (Rummagene). Names were converted to human gene symbols, whatever the organism studied; row order is not kept.

Column: fpubh-13-1695578.nxml-Table_6-Indicator_number
Genes (12): C12orf57, BBS9, C5, C4A, C3, TBL1XR1, C2, PLAC8, C7, C9, SUPT20H, C6

Column: fpubh-13-1695578.nxml-Table_7-Factor_class
Genes (11): C2, C6, PLAC8, TBL1XR1, C5, C3, C4A, BBS9, SUPT20H, C12orf57, C7

Column: fpubh-13-1695578.nxml-Table_8-Indicator_number; fpubh-13-1695578.nxml-Table_25-Indicator_number; fpubh-13-1695578.nxml-Table_27-Factor_class; fpubh-13-1695578.nxml-Table_28-Factor_class; fpubh-13-1695578.nxml-Table_29-Factor_class; and 5 more
Genes (11): C3, C6, SUPT20H, C5, PLAC8, C7, C4A, C12orf57, C2, BBS9, C9

Column: fpubh-13-1695578.nxml-Table_9-Target_layer
Genes (12): C5, C12orf57, C2, SUPT20H, C3, C4A, C7, BBS9, PLEKHM1, C6, C9, PLAC8

Column: fpubh-13-1695578.nxml-Table_10-Factor_class
Genes (6): C5, C2, C4A, C7, C3, C6
